Paper: PMC10813671
Gene lists read by software from the paper's tables and supplementary files (Rummagene). Names were converted to human gene symbols, whatever the organism studied; row order is not kept.

Column: biomedicines-12-00182.nxml-Table_4-Unnamed_0
Genes (5): TGFB1 TGFB2 ERAL1 FN1 IL6
